Paper: PMC8578878
Source: Rummagene, which extracts columns of genes from supplementary tables. Genes are given as human symbols even where the study used another organism, and not in the table's order.

Column: Data_Sheet_1.docx-2-Gene
Caption: algorithm from analyzed RNA-seq data sets was confirmed by reverse transcriptase–polymerase chain reaction (RT-PCR) (**Supplementary Table 1**)  Click here for additional data file
Genes (6): CCNE2, CCND3, CCND2, GAPDH, CCND1, CCNE1

Column: Data_Sheet_1.docx-3-Gene
Caption: algorithm from analyzed RNA-seq data sets was confirmed by reverse transcriptase–polymerase chain reaction (RT-PCR) (**Supplementary Table 1**)  Click here for additional data file
Genes (15): BACE2, PRRX1, PTGES, KLF12, EIF4A2, GAPDH, NCOA3, CLK1, CAST, PRG4, KLF7, WNT16, DDR2, MEF2A, ENO3

Column: Data_Sheet_1.docx-4-Left_Gene
Caption: algorithm from analyzed RNA-seq data sets was confirmed by reverse transcriptase–polymerase chain reaction (RT-PCR) (**Supplementary Table 1**)  Click here for additional data file
Genes (18): ALDOA, TPM1, MYH1, TPM2, YBX3, TNNI2, ACTA1, PYGM, ENO3, RYR1, MYL11, TNNT3, ATP2A1, MYH4, ACTN3, CKM, GAPDH, MYBPC2

Column: Data_Sheet_1.docx-4-Right_Gene
Caption: algorithm from analyzed RNA-seq data sets was confirmed by reverse transcriptase–polymerase chain reaction (RT-PCR) (**Supplementary Table 1**)  Click here for additional data file
Genes (18): MYBPC2, PYGM, TNNT3, GAPDH, MYH7, TTN, ENO3, MYH4, TNNI2, MYH1, TPT1, ATP2A1, TNNC2, ACTA1, EEF1A2, CKM, MYH2, ALDOA
